Paper: PMC3411848
Gene lists read by software from the paper's tables and supplementary files (Rummagene). Names were converted to human gene symbols, whatever the organism studied; row order is not kept.

Column: pone.0042778.s001.xlsx-Additional_File_1_040212-Gene_Symbol
Caption: Contains the fold-change, annotation and cluster assignment data for all of the significantly differentially expressed genes (p = ≤0.05) in circulating leukocyte RNA following infestation with P. ovis . (XLSX)  Click here for additional data file
Genes (551): AASS, CA4, BMX, GGA2, IP6K3, COG2, USHBP1, CD244, GFAP, TMEM11, TMEM237, CAMK1D, MOSMO, ACAA1, IL1R2, ITGAE, CYBA, ABHD12, TRUB1, CCDC85A, ICAM3, MRE11, CLCN2, GAS7, SLC28A3, GRAMD1B, ZNF711, RECK, PRRC2C, SYTL1, DEPDC7, CSTF1, FGR, RABGAP1L, CENPK, TANGO2, TEKT2, RAB23, SLCO4C1, TES, OTULINL, RCBTB1, PAX8, SIGLEC5, MAP4K3, SF3B1, RASGRP4, INKA1, MTRFR, C4BPA, LSP1, SLA, ARRB1, BHLHE40, BLTP1, ATP11B, RRP12, NLRP7, CTSF, IFITM3, PDZD4, NRP2, ALG13, SON, LTA4H, CNR2, PRAM1, ABHD18, S100A9, RANBP2, SLF1, CLDN12, ETFB, ELAVL3, PDE4B, TSPO, BASP1, CLCN7, KIF20B, PPEF2, MYH4, KLHL4, NTRK1, RNF25, MSRB1, PPFIBP2, MT-ND1, ZC2HC1B, PNKD, ALPL, TLR2, TMEM106C, DBN1, SHTN1, BLM, ZNF300, HOMER1, CHRM3, TLR3, TM4SF5, CEP57L1, IFT74, CAMKK2, AIG1, NKIRAS1, PPM1H, LMBR1L, RALGAPA1, RPN1, CDK5R1, LRRC8C, SELPLG, DYRK2, SLC25A20, CFI, ESRRA, ECM1, ZNF564, SRPK2, AXL, CYSLTR2, GCC1, S100A8, SPP1, FBXO24, ATIC, TIMP2, FAM174A, ADORA2A, FFAR2, CAMK2D, ANGEL2, IL4R, RBPJ, CCDC14, SSH3, TPM1, FRAT2, SMPD3, HOXB6, NHERF4, P2RX1, ALDH2, DGKI, CAMK1, UPP1, GAPDH, PFKFB4, YAF2, RHBDF1, CEACAM20, MAP3K11, TPPP3, TEKT3, PYGL, TNFAIP8, FBXO7, MORC3, CYP4F12, PSMA7, GPAM, TGFA, PEX11G, DNAAF9, FBXW7, DENND6A, TMEM185A, ZMYM5, GPR4, HSD3B7, VAMP3, UBL7, ATRX, RBFOX2, SCD, CXCL1, CEP57, RIPK4, HDAC4, PADI6, FBP1, SFXN5, ZBTB41, USP33, ECE1, KBTBD7, PCCA, RC3H2, ANXA9, CANX, VASP, PTAFR, CDON, FAM107A, AP1AR, RFLNB, TMEM39A, ZSWIM4, B9D2, BTK, RACGAP1, SYNJ2, TMEM120A, ACSL3, MAL, SOS2, PIM1, DAGLB, ABCD1, XPNPEP3, TUBGCP5, UBL4A, COLEC11, SH3GLB1, NOP10, TCN1, AMN1, SIRPA, YAE1, TBP, KCNK7, RALB, ORAI2, NLRX1, HDAC9, C4BPB, LDLRAD3, BRCA2, CCDC18, CCDC191, BANK1, NCLN, RHOBTB1, BTBD9, GLIPR2, STRADB, FFAR4, DARS2, SOCS1, CCDC85B, FKBP14, PEMT, S100A11, NFIL3, NAAA, OSR2, SLC7A11, MYH1, CDKL5, PRXL2B, H2AC18, HTATIP2, PLAU, CSRP1, IGSF9, PLEKHM2, PTX3, CREBZF, ROCK2, SLC22A1, ITPK1, RFX5, CEBPE, CDC14B, CENPQ, EPN2, CCSER2, CTTN, MICALL1, GADD45A, CKB, ALDH3A1, GRB10, TRPV2, ZNF821, MYB, SBF2, IDS, ASB2, PLEKHG3, CDSN, MYADM, HLTF, ATP5IF1, CEP290, GPBP1, UBTD1, MAN1A2, STAM, PRKCA, PLD3, PPP1R26, NT5M, OXT, MROH1, ZBTB34, DGKZ, GFI1B, IMPACT, HMOX2, METRNL, LURAP1L, CDC14C, OSBPL1A, ZDHHC14, HIPK4, TRPC6, FIS1, CLPX, MPDZ, IGHMBP2, TALDO1, CFP, USP20, ADAMTS13, CCR3, DNM1L, CNOT6L, TMED3, ITGA2B, MYEF2, ZNF800, CHD6, GBP3, CASP3, ZNF382, HIPK2, SCAP, TTC8, PLA2G7, TENT5C, PLCB2, RPA1, MIPOL1, CD63, NRG1, WWC1, DOK2, CXADR, FILIP1L, REV3L, CCPG1, TBC1D16, MBOAT7, ADGRE3, SIVA1, ROBO3, IGFBP4, TADA3, MAML2, NIBAN1, FGD4, BBS7, ADHFE1, ALS2CL, PRKAG2, MT-ATP8, SLC13A3, STK40, LRIF1, TKT, UBA7, ADRB2, PIGR, QTRT2, PTPN1, MAMLD1, EVI2B, PGCKA1, CSNK1E, GATA1, GNG7, MGAT3, RFX2, VAMP8, EHBP1, NHS, FBXW5, H2AC21, SHOC2, CHMP1A, MLEC, HSH2D, FCGRT, CHD9, TOGARAM1, CREB3L3, PNPLA6, MRC2, ALOX5, AQP1, TMEM229B, CRIP1, KBTBD4, CAMK2G, NDUFB11, MPO, PERP, SEPTIN5, CHDH, IDO1, PDLIM1, SNX1, NSDHL, MSRA, FHL3, DOCK5, TP53I11, GCSH, SUCNR1, CD200R1, HEMK1, LRG1, CD34, DRC10, MAP3K1, CNN2, G6PD, RNASE6, SERPINB10, FGF19, SLC16A14, PGD, ARID3A, RAMP2, ZNF639, C1orf122, PADI3, NCR3, PAK2, ANKRD13D, SRBD1, PDE7B, RAB3GAP2, HNRNPL, SMURF1, ART5, ANKRD1, IGFBP6, RNASE4, UBALD2, KCNQ1, TRIOBP, CD300LF, NELFB, POLD3, LPIN1, THSD1, SOCS2, ZC3H6, HPSE, ALOX15, CKAP4, ROGDI, CRLF2, CCDC61, NEK6, ZFP90, AMPD3, PHLDB1, MYO5B, FAM216A, NR2F6, NOL12, PPCDC, MAP1LC3A, CFAP45, OR2S2, PAK1IP1, MDM2, FRZB, RAB26, CCNJL, EXOC8, CCDC88B, IFNLR1, MYH3, GRIN2D, OSMR, SNRNP25, TOP6BL, CDH4, BIRC6, LPCAT2, DISP1, XCR1, DAPK2, TOR2A, TENT5A, ALAS2, PRKD3, EMB, CSNK1G3, WDR6, CSF2RB, S100A16, SF3B4, C11orf24, MTRR, PPP1R3B, ARAP3, RASD1, RYBP, HOOK1, PRR16, IL18RAP, EPC2, CDK2AP1, PPP3CC, VSTM1, RELT, SKA3, LRP6, FN1, AZU1, EPB41, PADI4, UBXN6, NFATC3, PHF3, ATOSB, MAPK7, RAD23B, PER2, IGF1R, LIMK2, TARS2, SPRYD3, GPX4, CRYBB2, C3AR1, CERT1, COBL, VPS13A, GADD45G, DMXL2, PAK1, YBEY, STXBP2, ANG, ADORA3, CARMIL1, HK3, PLEKHO2, SPINK5, TFPI, TIMM8B, ST8SIA4, UBE2J1, RNF144B, NOL3
